Paper: PMC3561356 (part 2 of 2)
Gene lists read by software from the paper's tables and supplementary files (Rummagene). Names were converted to human gene symbols, whatever the organism studied; row order is not kept.

Column: pone.0054543.s004.xls-T7_-_UC-Ensembl_ID
Genes (659): A1CF AAMDC AARS1 ABCG2 ABHD14B ABR ACADM ACADVL ACBD3 ACOT13 ACOT7 ACOX1 ACSL3 ACTR3 ACVR1 ACVR1C ACY3 ADA ADAM15 ADAM28 ADAMTS9 ADCY4 ADCY9 ADD3 ADGRL2 ADORA2B ADTRP AFG3L2 AGFG2 AGO2 AK3 AKAP1 AKR1A1 ALDH1A1 ALDH5A1 ALOX5AP AMACR ANGPTL4 ANKMY2 ANKRD22 ANKRD9 ANO10 ANXA1 ANXA5 AOC1 AP1AR AP1G2 AP1S2 AP5M1 APH1B APLNR APOBEC3H ARF4 ARHGAP27 ARHGDIB ARSJ ARV1 ASRGL1 ATG7 ATOX1 ATP5MC1 ATP5PF ATPAF1 AUH BAG3 BATF3 BBS2 BCL2L2 BCS1L BGN BHLHE40 BKGD BMP3 BPNT2 BTBD3 BTD BTK BUB1 BZW1 BZW2 C1GALT1 C1orf115 C1orf35 C4BPB CA1 CA2 CALR CAMK2N1 CARD9 CASP2 CAT CAV2 CBFB CBR3 CBR4 CC2D1A CD248 CD38 CD3D CDHR1 CDK1 CDS1 CELF2 CEP152 CEP55 CES2 CFP CFTR CHCHD10 CHDH CITED2 CKAP4 CKLF CKS2 CLCN2 CLDN15 CLDN8 CLIC4 CLIP1 CLIP2 CLN3 CLUH CMBL CMTM3 CMTM6 CNPPD1 CNST COA3 COBL COL12A1 COL15A1 COL16A1 COL18A1 COL1A1 COL1A2 COL3A1 COL4A1 COL5A1 COL5A2 COL6A1 COQ5 CORO2A COX10 COX5A COX6B1 CPZ CRYBG2 CRYL1 CSAD CST7 CTDSPL CTH CTHRC1 CTSC CTSE CWH43 CXADR CYBA CYP27A1 CYTIP DAAM1 DACT2 DAP DAPP1 DDOST DEFA6 DGAT1 DHRS9 DHX35 DNAL1 DOCK11 DPP7 DPY19L1 DSE DUOXA2 DYRK2 ECH1 ECI2 EDN1 EDN2 EFCAB14 EFNB1 EGFLAM EGLN1 EIF4EBP2 EMC6 EMP1 ENGASE ENTPD5 ENTPD6 EPHX2 EPN1 ERBB2 ERCC6L ESAM ESPN ESRP1 ETFDH F2RL1 FADS1 FAH FANCB FAP FARP2 FASTKD4 FBXO34 FBXW5 FERMT2 FERMT3 FHL2 FICD FLNC FSTL1 FUT8 FZD5 G6PD GALC GALE GALM GALNT5 GALT GARNL3 GARS1 GDPD2 GDPD3 GFOD2 GFPT2 GGT6 GHITM GJA4 GJB2 GMPPB GNA15 GNAI2 GPCPD1 GPR180 GPRC5A GPT GPX8 GRAMD1C GRB7 GSTK1 GSTM4 GTF2E2 GTF3C5 GUCA2A GUCY2C H2AZ1 HACL2 HADH HADHB HCLS1 HEBP2 HID1 HIGD1A HINT2 HMGCS2 HNRNPH3 HOXB6 HPGD HS3ST1 HSD17B11 HSD17B2 HSPA4L HSPA5 HSPB3 HTRA1 ICAM2 IDH3B IDH3G IFI30 IGFBP7 IL11RA IL17RB IL1B IL1RN IL20RA IL21R IL2RA INAVA INPP4A INPP5J ITGA1 ITGA4 ITGA5 ITGA6 IVD JAK2 KAT14 KBTBD11 KCNMB1 KCTD13 KDELR3 KDM4C KHDC4 KIFAP3 KIFC2 KLHL29 KLHL5 KRTCAP2 KTN1 LAD1 LAG3 LAMTOR4 LAP3 LCP1 LDLR LGALS1 LMAN1 LOX LRP11 LRP5 LRRC8C LRRFIP2 LRWD1 LUM LYVE1 MACROD1 MAGED2 MANF MAOA MAP3K6 MCRIP2 METTL25B MFSD2A MGAT4A MGLL MGST1 MGST3 MIER1 MIER3 MMACHC MOAP1 MORF4L2 MPPE1 MPST MRPL34 MRPL41 MRPS35 MRPS5 MS4A8 MTA1 MTHFD2 MTM1 MUC1 MUTYH MVP MYADM MYH10 MYH14 MYLIP MYO1D MYO5B MYOF MYORG MZB1 NAA10 NAALADL1 NADSYN1 NCDN NCF1 NCKAP1L NDEL1 NDRG1 NDUFA10 NDUFB2 NDUFB7 NDUFV1 NEDD4L NEURL2 NFYC NGEF NIBAN1 NID1 NME1 NMU NNMT NOS3 NOXA1 NPC1 NPC2 NPHP3 NR1H4 NR1I2 NR3C2 NR4A2 NR5A2 NSDHL NSMCE1 NSMF NT5DC2 NTPCR NUCB2 NUDT14 NUMA1 OAT OCRL OLFM1 OPTN OSMR OTC OVOL1 OXSR1 P2RY13 P3H1 PADI4 PAFAH1B3 PALLD PALS2 PANK1 PARP16 PATJ PBLD PCK2 PCOLCE PDHA1 PDIA4 PDK2 PDK4 PDLIM7 PDP1 PDZK1 PDZK1IP1 PEA15 PECR PEX11G PFKL PGAP4 PHB2 PHF19 PHLDA2 PHLDB1 PITX1 PLA2G2A PLAAT3 PLAC8 PLCB4 PLCD1 PLCL2 PLLP PLPP3 PLS3 PNP PNPLA4 POLR2H POLRMT PON3 PPA1 PPARA PPARG PPARGC1B PPP1R14D PPP1R16A PPT1 PRDX6 PRKCA PRKCZ PRKG2 PRNP PROM1 PRR15 PRR5L PTAFR PTEN PTGR1 PTPN12 PXMP2 RAB13 RAB17 RAB3IP RAC2 RAP1B RAP2A RBKS RBMS1 RETSAT REXO1 RGS11 RGS19 RHOJ RHOT2 RIPOR1 RNASE6 RNF10 RNF128 RNF145 RPN2 RPS6KA5 RRAS RRM2 RUNX1 S100A11 S100A13 S100A3 S1PR4 SAMM50 SAR1A SAT1 SCAP SCAPER SCD SDCBP SDF2L1 SDHA SDHB SDHD SEC24A SEC61A1 SEL1L SEL1L3 SELENBP1 SEMA4A SERP1 SERPINB8 SESN1 SFRP2 SHROOM3 SHTN1 SIN3A SIRPA SIRT5 SLAMF7 SLC15A1 SLC15A3 SLC16A3 SLC19A1 SLC25A1 SLC25A10 SLC25A24 SLC25A38 SLC30A7 SLC35B1 SLC35G1 SLC39A5 SLC39A6 SLC40A1 SLC44A1 SLC4A4 SLC50A1 SLC51A SLC51B SLC67A1 SLC67A2 SLC9A1 SLC9A2 SLC9D1 SLPI SMAGP SMAP2 SMOX SMPD1 SNX10 SORBS2 SPATS2 SPHK1 SPINK4 SPIRE2 SPMIP6 SQLE SRD5A1 SRD5A3 SSR2 SSR4 ST14 ST3GAL2 STARD4 STAT3 STOM STX7 STXBP5 SUCLG1 SULF2 SUPV3L1 SYTL1 TBC1D9B TC2N TCEA3 TENT5C TFF2 TFG TGFA THBS2 THOP1 THY1 TIMP1 TIMP2 TLE2 TLE5 TM4SF1 TMED3 TMED9 TMEM134 TMEM165 TMEM171 TMEM177 TMEM184A TMEM184B TMEM192 TMEM208 TMEM263 TMEM54 TMEM98 TMIGD1 TMT1A TMT1B TNFAIP8 TNFRSF12A TNS3 TOM1L1 TRIB1 TRIB2 TRIP12 TRIP13 TRPM4 TRPV2 TSC22D3 TSLIG3A TSPAN18 TST TTC17 TUBA1A TUBAL3 TUBB6 TUSC3 TYSND1 UAP1L1 UBQLN1 UCP2 UGDH UGT2B11 UGT8 UQCRC1 UQCRC2 USH1C USO1 USP30 VCAN VCP VDR VEGFC VKORC1L1 VPS51 VSIG1 VWF WAS WNK4 XRN1 YARS1 YIF1B ZBTB48 ZDHHC12 ZDHHC13 ZDHHC23 ZNF23 ZNF341 ZNF385B ZNF462 ZNF768 ZNF775

Column: pone.0054543.s004.xls-T7_-_UC-GeneSymbol
Genes (657): A1CF AAMDC AARS1 ABCG2 ABHD14B ABR ACADM ACADVL ACBD3 ACOT13 ACOT7 ACOX1 ACSL3 ACTR3 ACVR1 ACVR1C ACY3 ADA ADAM15 ADAM28 ADAMTS9 ADCY4 ADCY9 ADD3 ADGRL2 ADORA2B ADTRP AFG3L2 AGFG2 AGO2 AK3 AKAP1 AKR1A1 ALDH1A1 ALDH5A1 ALOX5AP AMACR ANGPTL4 ANKMY2 ANKRD22 ANKRD9 ANO10 ANXA1 ANXA5 AP1AR AP1G2 AP1S2 AP5M1 APH1B APLNR APOBEC3H ARF4 ARHGAP27 ARHGDIB ARSJ ARV1 ASRGL1 ATG7 ATOX1 ATP5MC1 ATP5PF ATPAF1 AUH BAG3 BATF3 BBS2 BCL2L2 BCS1L BGN BHLHE40 BKGD BMP3 BPNT2 BTBD3 BTD BTK BUB1 BZW1 BZW2 C1GALT1 C1orf115 C1orf35 C4BPB CA1 CA2 CALR CAMK2N1 CARD9 CASP2 CAT CAV2 CBFB CBR3 CBR4 CC2D1A CD248 CD38 CD3D CDHR1 CDK1 CDS1 CELF2 CEP152 CEP55 CES2 CFP CFTR CHCHD10 CHDH CITED2 CKAP4 CKLF CKS2 CLCN2 CLDN15 CLDN8 CLIC4 CLIP1 CLIP2 CLN3 CMBL CMTM3 CMTM6 CNPPD1 CNST COA3 COBL COL12A1 COL15A1 COL16A1 COL18A1 COL1A1 COL1A2 COL3A1 COL4A1 COL5A1 COL5A2 COL6A1 COQ5 CORO2A COX10 COX5A COX6B1 CPZ CRYBG2 CRYL1 CSAD CST7 CTDSPL CTH CTHRC1 CTSC CTSE CWH43 CXADR CYBA CYP27A1 CYTIP DAAM1 DACT2 DAP DAPP1 DDOST DEFA6 DGAT1 DHRS11 DHRS9 DHX35 DNAL1 DOCK11 DPP7 DPY19L1 DSE DUOXA2 DYRK2 ECH1 ECI2 EDN1 EDN2 EFCAB14 EFNB1 EGFLAM EGLN1 EIF4EBP2 EMC6 EMP1 ENGASE ENTPD5 ENTPD6 EPHX2 EPN1 ERBB2 ERCC6L ESAM ESPN ESRP1 ETFDH F2RL1 FADS1 FAH FANCB FAP FARP2 FASTKD4 FBXO34 FBXW5 FERMT2 FERMT3 FHL2 FICD FLNC FSTL1 FUT8 FZD5 G6PD GALC GALE GALM GALNT5 GALT GARNL3 GDPD2 GDPD3 GFOD2 GFPT2 GGT6 GHITM GJA4 GJB2 GMPPB GNA15 GNAI2 GPCPD1 GPR180 GPRC5A GPT GPX8 GRAMD1C GRB7 GSTK1 GSTM4 GTF2E2 GTF3C5 GUCA2A GUCY2C H2AZ1 HACL2 HADH HADHB HCLS1 HEBP2 HID1 HIGD1A HINT2 HMGCS2 HNRNPH3 HOXB6 HOXB7 HPGD HS3ST1 HSD17B11 HSD17B2 HSPA4L HSPA5 HSPB3 HTRA1 ICAM2 IDH3B IDH3G IFI30 IGFBP7 IL11RA IL17RB IL1B IL1RN IL20RA IL21R IL2RA INAVA INPP4A INPP5J ITGA1 ITGA4 ITGA5 ITGA6 IVD JAK2 KBTBD11 KCNMB1 KCTD13 KDELR3 KDM4C KHDC4 KIFAP3 KIFC2 KLHL29 KLHL5 KRTCAP2 KTN1 LAD1 LAG3 LAMTOR4 LAP3 LCP1 LDLR LGALS1 LIX1L LMAN1 LOX LRP11 LRP5 LRRC8C LRRFIP2 LRWD1 LUM LYVE1 MACROD1 MAGED2 MANF MAOA MAP3K6 MCRIP2 METTL25B MFSD2A MGAT4A MGLL MGST1 MGST3 MIER1 MIER3 MMACHC MOAP1 MORF4L2 MPPE1 MPST MRPL34 MRPL41 MRPS35 MRPS5 MS4A8 MTA1 MTHFD2 MTM1 MUC1 MUTYH MVP MYADM MYH10 MYH14 MYLIP MYO1D MYO5B MYOF MYORG NAA10 NAALADL1 NADSYN1 NCDN NCF1 NCKAP1L NDEL1 NDRG1 NDUFA10 NDUFB2 NDUFB7 NDUFV1 NEDD4L NEURL2 NFYC NGEF NIBAN1 NID1 NME1 NMU NNMT NOS3 NOXA1 NPC1 NPC2 NPHP3 NR1H4 NR1I2 NR3C2 NR4A2 NR5A2 NSDHL NSMCE1 NSMF NT5DC2 NTPCR NUCB2 NUDT14 NUMA1 OAT OCRL OLFM1 OPTN OSMR OTC OVOL1 OXSR1 P2RY13 P3H1 PADI4 PAFAH1B3 PALLD PANK1 PARP16 PATJ PBLD PCDH20 PCK2 PCOLCE PDHA1 PDIA4 PDK2 PDK4 PDLIM7 PDP1 PDZK1 PDZK1IP1 PEA15 PECR PEX11G PFKL PGAP4 PHB2 PHF19 PHLDA2 PHLDB1 PITX1 PLA2G2A PLAAT3 PLAC8 PLCB4 PLCD1 PLCL2 PLLP PLPP3 PLS3 PNP PNPLA4 POLR2H POLRMT PON3 PPA1 PPARA PPARG PPARGC1B PPP1R14D PPP1R16A PPT1 PRAG1 PRDX6 PRKCA PRKCZ PRKG2 PRNP PROM1 PRR15 PRR5L PTAFR PTEN PTGR1 PTPN12 PXMP2 RAB13 RAB17 RAB3IP RAC2 RAP1B RAP2A RASSF5 RBKS RBMS1 RETSAT REXO1 RGS11 RGS19 RHOJ RHOT2 RIPOR1 RNASE6 RNF10 RNF128 RNF145 RPN2 RPS6KA5 RRAS RRM2 RUNX1 S100A11 S100A13 S100A3 S1PR4 SAMM50 SAR1A SAT1 SCAP SCAPER SCD SDCBP SDF2L1 SDHA SDHB SDHD SEC24A SEC61A1 SEL1L SEL1L3 SELENBP1 SEMA4A SERP1 SERPINB8 SESN1 SFRP2 SHROOM3 SHTN1 SIN3A SIRPA SIRT5 SLAMF7 SLC15A1 SLC15A3 SLC16A3 SLC19A1 SLC25A1 SLC25A10 SLC25A24 SLC25A38 SLC30A7 SLC35B1 SLC35G1 SLC39A5 SLC39A6 SLC40A1 SLC44A1 SLC4A4 SLC50A1 SLC51B SLC67A1 SLC67A2 SLC9A1 SLC9A2 SLC9D1 SLPI SMAGP SMAP2 SMOX SMPD1 SNX10 SORBS2 SPATS2 SPHK1 SPINK4 SPIRE2 SPMIP6 SQLE SRD5A1 SRD5A3 SSR2 SSR4 ST14 ST3GAL2 STARD4 STAT3 STOM STX7 STXBP5 SUCLG1 SULF2 SUPV3L1 SYTL1 TBC1D9B TC2N TCEA3 TENT5C TFF2 TFG TGFA THBS2 THOP1 THY1 TIMP1 TIMP2 TLE2 TLE5 TM4SF1 TMED3 TMED9 TMEM134 TMEM165 TMEM171 TMEM177 TMEM184A TMEM184B TMEM192 TMEM208 TMEM263 TMEM54 TMEM98 TMIGD1 TMT1A TMT1B TNFAIP8 TNFRSF12A TNS3 TOM1L1 TRIB1 TRIB2 TRIP12 TRIP13 TRPM4 TRPV2 TSC22D3 TSLIG3A TSPAN18 TST TTC17 TUBA1A TUBAL3 TUBB6 TUSC3 TYSND1 UAP1L1 UBQLN1 UCP2 UGDH UGT2B11 UGT8 UQCRC1 UQCRC2 USH1C USO1 USP30 VCAN VCP VDR VEGFC VKORC1L1 VSIG1 VWF WAS WNK4 XRN1 YARS1 YIF1B ZBTB48 ZDHHC12 ZDHHC13 ZDHHC23 ZNF23 ZNF341 ZNF385B ZNF462 ZNF768 ZNF775

Column: pone.0054543.s004.xls-T12_-_UC-Ensembl_ID
Genes (556): AAMDC ABCB1 ABCG2 ABHD14B ABR ACADSB ACADVL ACBD3 ACOT13 ACOT7 ACOT8 ACOX1 ACSL3 ACVR1 ACVR1B ACVR1C ACY1 ACY3 ADA ADAM15 ADAM28 ADAMTS9 ADD3 ADGRL2 ADORA2A ADORA2B ADTRP AFG3L2 AGFG2 AGPAT2 AGRN AKAP1 AKR1A1 AKR1B15 ALDH1A1 ALOX5 ALOX5AP ANGPTL2 ANKMY2 ANKRD22 ANKRD9 ANO10 ANXA1 ANXA5 AOC1 AP1AR APEX1 APH1B APLNR APOBEC3H AQP11 ARF4 ARHGAP27 ARMCX3 ARMH3 ARSJ ASRGL1 ATG7 ATP5MC1 AUH BAG3 BBS2 BCL2L2 BCS1L BKGD BMP3 BPNT1 BTBD3 BUB1 BZW1 BZW2 C1orf115 CA1 CA2 CADPS2 CAMK2N1 CASP2 CAT CAV2 CAVIN3 CBFB CBR3 CBR4 CD248 CD38 CDCA7 CDHR1 CDK1 CDS1 CDX2 CEBPA CEBPG CEP55 CES2 CFAP36 CFTR CHCHD10 CHDH CHPF CHPF2 CITED2 CKAP4 CKLF CLCN2 CLDN15 CLIC4 CLIP1 CLIP2 CLRN3 CMBL CMTM3 COA3 COBL COL15A1 COL16A1 COL18A1 COL1A1 COL1A2 COL3A1 COL4A1 COL5A1 COL5A2 COL6A1 COL8A1 COQ5 CORO2A COX10 COX5A CPNE8 CRAT CRBN CRYL1 CTDSPL CTH CTSC CTSE CYBA CYTIP DACT2 DAP DBP DBT DDOST DDT DEGS2 DES DHRS9 DIAPH2 DNAJC11 DOLPP1 DPP7 DUOXA2 DYRK2 ECH1 ECI1 EDN2 EFL1 EFNB1 EGFLAM EGLN1 EIF4EBP2 EMP1 ENGASE ENTPD5 ENTPD6 EPN1 ERBB2 ERRFI1 ESAM ESPN ESRP1 ETHE1 F2RL1 FADS1 FAH FAP FARP2 FASTKD4 FBXL5 FBXO31 FBXO34 FCGRT FERMT2 FERMT3 FHIP2A FHL2 FICD FLNC FOXO4 FSTL1 FUT8 FZD5 G0S2 GALM GALNT18 GARS1 GCNT2 GDPD2 GEMIN6 GFOD2 GFPT2 GGT6 GHITM GJA4 GJB2 GLCCI1 GMFB GMPPB GNA11 GNAI2 GOLT1A GPCPD1 GPR180 GPR4 GPT GPX7 GRAMD1C GRB7 GREM1 GSTK1 GSTM4 GTF2E2 GTF3C5 GUCA2A GUCY2C H2AZ1 HACL2 HADH HADHA HADHB HCCS HEBP2 HID1 HIGD1A HMGCS2 HNRNPH3 HOXB6 HPGD HS3ST1 HSD17B11 HSD17B2 HSPA4L HSPB3 HTRA1 HTRA4 IDH3B IDH3G IFI30 IGFBP7 IL1RN IL33 INPP4A ITGA1 ITGA5 KAT14 KBTBD11 KCNJ8 KCNMB1 KCTD13 KCTD6 KDELR3 KIFAP3 KIFC2 KLHL29 KLHL5 KRTCAP2 LAMTOR4 LAP3 LDB2 LIMA1 LMAN1 LNX1 LOX LRP11 LRP5 LRRFIP2 LRWD1 LUM MACROD1 MAGED2 MAOA MAP3K6 MCRIP2 MGAT4A MGLL MGST1 MGST3 MIER1 MMACHC MMP3 MORF4L2 MPPE1 MPST MRPL34 MTA1 MTM1 MUC1 MVP MYADM MYCBP2 MYH10 MYH14 MYO1D MYO5B MYOF MYORG NADSYN1 NAGPA NCDN NCKIPSD NDEL1 NDRG1 NDUFB2 NDUFB7 NDUFV1 NGEF NID1 NIPAL1 NME1 NMU NNMT NOS3 NOXA1 NPC1 NPC2 NPHP3 NR1H4 NR3C2 NR4A2 NR5A2 NRP1 NSMCE1 NSMF NTPCR NUDT14 NUDT5 OAT OCRL OLFML2B OPTN OSM OTC OVOL1 OVOL2 OXSR1 P4HB PADI4 PAFAH1B1 PAFAH1B3 PALLD PAM PANK1 PARP16 PATJ PBLD PCK2 PCOLCE PDHA1 PDIA4 PDK2 PDK4 PDLIM7 PDP1 PDZK1 PDZK1IP1 PECR PFKL PGAP4 PGM1 PHB2 PHLDB1 PITX1 PLAAT3 PLCD1 PLCG2 PLCL2 PLLP PLS3 PMM1 PNP POLR2H POMT2 POR PPA1 PPARA PPARG PPP1R16A PPP1R1B PPP4R1 PRDX6 PRKCA PRKG2 PRNP PROM1 PRR15 PRR5L PTGR1 PTPRH PXMP2 RAB13 RAB17 RAB24 RAB3IP RAP1B RBKS RBMS1 RETSAT RGS11 RHOJ RHOT2 RIPOR1 RITA1 RND1 RNF128 RNF145 RPP25 RPP25L RPS6KA5 RUNX1 RXRA S100A11 S100A13 SAMM50 SAR1A SAT1 SCAP SCAPER SCD SDHB SDHD SEC23B SEL1L3 SELENBP1 SEMA4A SERPINB8 SFRP2 SHTN1 SIGMAR1 SIN3A SLC15A1 SLC16A3 SLC19A1 SLC25A1 SLC25A10 SLC25A24 SLC26A2 SLC30A7 SLC35G1 SLC38A6 SLC40A1 SLC44A1 SLC4A4 SLC51A SLC51B SLC67A1 SLC67A2 SLC9A2 SLC9D1 SLPI SMAGP SMAP2 SOX18 SPATS2 SPINK5 SPINT1 SPIRE2 SPMIP6 SRD5A1 SRD5A3 SSR2 ST3GAL2 STARD4 STARD5 STAT3 STOM STRADB STX7 STXBP5 SUCLA2 SUCLG1 SUPV3L1 SUSD2 SYTL1 TAGLN TC2N TCEA3 TEF TENT5C TFG TGFA TGM2 THOP1 THY1 TIMP1 TIMP2 TLE2 TLE5 TM4SF1 TMED9 TMEM134 TMEM165 TMEM171 TMEM192 TMEM208 TMEM263 TMEM39A TMEM54 TMEM98 TMIGD1 TMPRSS4 TMT1A TMT1B TNFRSF12A TNS3 TOM1L1 TOMM70 TP53INP1 TRAK2 TRPM4 TSC22D3 TST TTC17 TUBA1A TUBAL3 TUBB6 TUSC3 TYSND1 UAP1L1 UGDH UGT2B11 UGT8 UNC13D UROS USH1C USO1 USP2 USP30 VCAN VCP VDR VEGFC VKORC1L1 VPS37B VSIG1 VWF WDR44 WNK4 WNT5A XRN1 YARS1 YIF1B YIPF5 ZDHHC13 ZNF341 ZNF575 ZNF768

Column: pone.0054543.s004.xls-T12_-_UC-GeneSymbol
Genes (555): AAMDC ABCB1 ABCG2 ABHD14B ABR ACADSB ACADVL ACBD3 ACOT13 ACOT7 ACOT8 ACOX1 ACSL3 ACVR1 ACVR1B ACVR1C ACY1 ACY3 ADA ADAM15 ADAM28 ADAMTS9 ADD3 ADGRL2 ADORA2A ADORA2B ADTRP AFG3L2 AGFG2 AGPAT2 AGRN AKAP1 AKR1A1 AKR1B15 ALDH1A1 ALOX5 ALOX5AP ANGPTL2 ANKMY2 ANKRD22 ANKRD9 ANO10 ANXA1 ANXA5 AP1AR APEX1 APH1B APLNR APOBEC3H AQP11 ARF4 ARHGAP27 ARMCX3 ARMH3 ARSJ ASRGL1 ATG7 ATP5MC1 AUH BAG3 BBS2 BCL2L2 BCS1L BKGD BMP3 BPNT1 BTBD3 BUB1 BZW1 BZW2 C1orf115 CA1 CA2 CADPS2 CAMK2N1 CASP2 CAT CAV2 CAVIN3 CBFB CBR3 CBR4 CD248 CD38 CDCA7 CDHR1 CDK1 CDS1 CDX2 CEBPA CEBPG CEP55 CES2 CFAP36 CFTR CHCHD10 CHDH CHPF CHPF2 CITED2 CKAP4 CKLF CLCN2 CLDN15 CLIC4 CLIP1 CLIP2 CLRN3 CMBL CMTM3 COA3 COBL COL15A1 COL16A1 COL18A1 COL1A1 COL1A2 COL3A1 COL4A1 COL5A1 COL5A2 COL6A1 COL8A1 COQ5 CORO2A COX10 COX5A CPNE8 CRAT CRBN CRYL1 CTDSPL CTH CTSC CTSE CYBA CYTIP DACT2 DAP DBP DBT DDOST DDT DEGS2 DES DHRS11 DHRS9 DIAPH2 DNAJC11 DOLPP1 DPP7 DUOXA2 DYRK2 ECH1 ECI1 EDN2 EFNB1 EGFLAM EGLN1 EIF4EBP2 EMP1 ENGASE ENTPD5 ENTPD6 EPN1 ERBB2 ERRFI1 ESAM ESPN ESRP1 ETHE1 F2RL1 FADS1 FAH FAP FARP2 FASTKD4 FBXL5 FBXO31 FBXO34 FCGRT FERMT2 FERMT3 FHIP2A FHL2 FICD FLNC FOXO4 FSTL1 FUT8 FZD5 G0S2 GALM GALNT18 GCNT2 GDPD2 GEMIN6 GFOD2 GFPT2 GGT6 GHITM GJA4 GJB2 GLCCI1 GMFB GMPPB GNA11 GNAI2 GOLT1A GPCPD1 GPR180 GPR4 GPT GPX7 GRAMD1C GRB7 GREM1 GSTK1 GSTM4 GTF2E2 GTF3C5 GUCA2A GUCY2C H2AZ1 HACL2 HADH HADHA HADHB HCCS HEBP2 HID1 HIGD1A HMGCS2 HNRNPH3 HOXB6 HOXB7 HPGD HS3ST1 HSD17B11 HSD17B2 HSPA4L HSPB3 HTRA1 HTRA4 IDH3B IDH3G IFI30 IGFBP7 IL1RN IL33 INPP4A ITGA1 ITGA5 KBTBD11 KCNJ8 KCNMB1 KCTD13 KCTD6 KDELR3 KIFAP3 KIFC2 KLHL29 KLHL5 KRTCAP2 LAMTOR4 LAP3 LDB2 LIMA1 LIX1L LMAN1 LNX1 LOX LRP11 LRP5 LRRFIP2 LRWD1 LUM MACROD1 MAGED2 MAOA MAP3K6 MCRIP2 MGAT4A MGLL MGST1 MGST3 MIER1 MMACHC MMP3 MORF4L2 MPPE1 MPST MRPL34 MTA1 MTM1 MUC1 MVP MYADM MYCBP2 MYH10 MYH14 MYO1D MYO5B MYOF MYORG NADSYN1 NAGPA NCDN NCKIPSD NDEL1 NDRG1 NDUFB2 NDUFB7 NDUFV1 NGEF NID1 NIPAL1 NME1 NMU NNMT NOS3 NOXA1 NPC1 NPC2 NPHP3 NR1H4 NR3C2 NR4A2 NR5A2 NRP1 NSMCE1 NSMF NTPCR NUDT14 NUDT5 OAT OCRL OLFML2B OPTN OSM OTC OVOL1 OVOL2 OXSR1 P4HB PADI4 PAFAH1B1 PAFAH1B3 PALLD PAM PANK1 PARP16 PATJ PBLD PCK2 PCOLCE PDHA1 PDIA4 PDK2 PDK4 PDLIM7 PDP1 PDZK1 PDZK1IP1 PECR PFKL PGAP4 PGM1 PHB2 PHLDB1 PITX1 PLAAT3 PLCD1 PLCG2 PLCL2 PLLP PLS3 PMM1 PNP POLR2H POMT2 POR PPA1 PPARA PPARG PPP1R16A PPP1R1B PPP4R1 PRAG1 PRDX6 PRKCA PRKG2 PRNP PROM1 PRR15 PRR5L PTGR1 PTPRH PXMP2 RAB13 RAB17 RAB24 RAB3IP RAP1B RBKS RBMS1 RETSAT RGS11 RHOJ RHOT2 RIPOR1 RITA1 RND1 RNF128 RNF145 RPP25 RPP25L RPS6KA5 RUNX1 RXRA S100A11 S100A13 SAMM50 SAR1A SAT1 SCAP SCAPER SCD SDHB SDHD SEC23B SEL1L3 SELENBP1 SEMA4A SERPINB8 SFRP2 SHTN1 SIGMAR1 SIN3A SLC15A1 SLC16A3 SLC19A1 SLC25A1 SLC25A10 SLC25A24 SLC26A2 SLC30A7 SLC35G1 SLC38A6 SLC40A1 SLC44A1 SLC4A4 SLC51B SLC67A1 SLC67A2 SLC9A2 SLC9D1 SLPI SMAGP SMAP2 SOX18 SPATS2 SPINK5 SPINT1 SPIRE2 SPMIP6 SRD5A1 SRD5A3 SSR2 ST3GAL2 STARD4 STARD5 STAT3 STOM STRADB STX7 STXBP5 SUCLA2 SUCLG1 SUPV3L1 SUSD2 SYTL1 TAGLN TC2N TCEA3 TEF TENT5C TFG TGFA TGM2 THOP1 THY1 TIMP1 TIMP2 TLE2 TLE5 TM4SF1 TMED9 TMEM134 TMEM165 TMEM171 TMEM192 TMEM208 TMEM263 TMEM39A TMEM54 TMEM98 TMIGD1 TMPRSS4 TMT1A TMT1B TNFRSF12A TNS3 TOM1L1 TOMM70 TP53INP1 TRAK2 TRPM4 TSC22D3 TST TTC17 TUBA1A TUBAL3 TUBB6 TUSC3 TYSND1 UAP1L1 UGDH UGT2B11 UGT8 UNC13D UROS USH1C USO1 USP2 USP30 VCAN VCP VDR VEGFC VKORC1L1 VPS37B VSIG1 VWF WDR44 WNK4 WNT5A XRN1 YARS1 YIF1B YIPF5 ZDHHC13 ZNF341 ZNF575 ZNF768
